Paper: PMC5765490
Gene lists read by software from the paper's tables and supplementary files (Rummagene). Names were converted to human gene symbols, whatever the organism studied; row order is not kept.

Column: BJHP-23-68-s002.docx-56-Unnamed_0
Caption: Eligible patients were sent the revised version of the PPQ‐YP (See Data **S1**)  Data S1. Pain Perceptions Questionnaire  Click here for additional data file
Genes (10): C12orf57 C2 C3 C4A C5 C6 C7 C9 PLAC8 SUPT20H
